Source: Rummagene, which extracts columns of genes from supplementary tables. Genes are given as human symbols even where the study used another organism, and not in the table's order.

Genes (16): PIK3C2G, CDK11B, RIOK1, PIP5K1A, STK17B, ROCK2, CDK9, SRPK3, STK11, PIK3CG, BMP2K, MAP3K19, DYRK1B, GRK4, ROCK1, MKNK2
Column: 11095_2024_3809_MOESM1_ESM.xlsx-Curated_data_Scan_Kd-Supplement_Table_S1_Eurofins_DiscoveRx_Kinome_Scan_and_validation_for_Kd_for_decursinol_and_decursinol_angelate

Genes (19): DYRK1B, PIP5K1A, PIK3C2G, CDK11B, MAP3K19, BMP2K, PIK3CG, ROCK2, STK17B, SRPK3, STK11, MKNK2, ROCK1, GRK4, MAPK4, JAK2, CDK9, JAK3, RIOK1
Column: 11095_2024_3809_MOESM1_ESM.xlsx-Curated_data_Scan_Kd-Unnamed_1

Paper: PMC11785709
